Paper: PMC11017595
Gene lists read by software from the paper's tables and supplementary files (Rummagene). Names were converted to human gene symbols, whatever the organism studied; row order is not kept.

Column: 12967_2024_Article_5120.nxml-Table_1-Gene
Genes (9): FMO3, HMGB1, ICAM1, IL6, LDLR, MYLIP, PTGS2, SELE, SREBF2

Column: 12967_2024_Article_5120.nxml-Table_2-Proteins
Genes (10): ABCA1, CAV1, CDH5, FMO3, HMGB1, LDLR, MYLIP, SCARB1, SREBF1, SREBF2
